Paper: PMC4001858
Source: Rummagene, which extracts columns of genes from supplementary tables. Genes are given as human symbols even where the study used another organism, and not in the table's order.

Column: v1.xml-Table_1-Gene
Genes (6): CXCL8 ICAM1 IL1A PTGS2 SOD2 TNFAIP3
